Paper: PMC5428866
Gene lists read by software from the paper's tables and supplementary files (Rummagene). Names were converted to human gene symbols, whatever the organism studied; row order is not kept.

Column: 41598_2017_Article_683.nxml--Gene_symbol
Caption: point in the conbercept-injected eyes. Among them as shown in Tables 1, 2 and **3**  Significantly altered proteins with inconsistent changes after intravitreal injection of conberceptDay 4–2.0 mgTPCN1RIT1RPS19BP1NSMCE4AHEATR3SP2PRR14THAP1KALRNFKBP7INTS5KCNJ13, KIR7.1STIM2NR2F2MRPS23TRIM4LANCL3STON1MOBPC1H11orf74ZNF532RBM23OSCP1TAGLNC15H4orf32TIMM21C3MAP1APRDM10ARHGEF1RGS7ZBTB43C1H9orf41PIBF1FGATIAM1NKIRAS2FGBALG9PLCXD3FBXO28DSTYKKDELR1ALBMRPL41PTPREFGGTRIP4PSME4LIPT2RRN3TPM2PAK7NAGLUUSP6NLFXYD6PAPSS2RBFOX1RFC3LRP2ADCY10, SACNOD1ERCC1TCEAL5FAM134BACTC1ELP6CBR3TNNI2, TnIKCNIP3QTRTD1SYVN1ZNF346PBLDMYL1GEMIN2TRUB1HRGAPBB1GLRX2SMARCAL1FUT11EXOSC4HSD11B1GPR98STX17FUBP1ANAPC5GLTSCR1LPPLPPTC7MYBPC1COMMD6PIGBDALRD3SMPDL3AARHGEF10LTNNT1SH3BP5LSLA2LAMA5TMEM199CRY2KRT7CUL9PPP6R2CSNK1G3TFB1MZNF106, ZFP106MRPL43MBDHODHGPNMBMYLPFXKR4NCCRP1OSGEPL1KRT10ENO3, ENO1LATS2OGFRL1C12H6orf136SMC6EMBRAB9BISG15CD3EAP
Genes (118): PBLD PAPSS2 TRUB1 ALG9 MAP1A MYL1 TIMM21 USP6NL SP2 BICRAL CSNK1G3 C3 POLR1G ALB LRP2 LATS2 EXOSC4 ADGRV1 LIPT2 STX17 PPTC7 APBB1 COMMD6 PRR14 SMARCAL1 INTS5 RBFOX1 ELP6 NOD1 MOBP TRIP4 HRG ZBTB43 RAB9B KDELR1 TFB1M RRN3 DHODH HSD11B1 PAK5 ZNF532 SH3BP5L MRPS23 ANAPC5 PSME4 STIM2 SMPDL3A KRT10 DALRD3 GEMIN2 PIBF1 LANCL3 ARHGEF1 FGG NCCRP1 NAGLU PRDM10 ERCC1 SYVN1 RIT1 MRPL41 FBXO28 FKBP7 PIGB TAGLN MYL11 TIAM1 KRT7 VMA12 NR2F2 GPNMB RETREG1 PTPRE NSMCE4A TCEAL5 MYBPC1 RPS19BP1 FXYD6 QTRT2 OGFRL1 ZNF346 GLRX2 EMB STON1 SLA2 KCNIP3 OSGEPL1 XKR4 ARHGEF10L FGA MB PLCXD3 OSCP1 RFC3 TPCN1 FUBP1 RBM23 DSTYK CUL9 HEATR3 PPP6R2 CRY2 CBR3 PPL TPM2 ISG15 THAP1 POFUT4 LAMA5 ACTC1 SMC6 MRPL43 KALRN RGS7 FGB NKIRAS2 TNNT1 TRIM4
